Gene lists read by software from the paper's tables and supplementary files (Rummagene). Names were converted to human gene symbols, whatever the organism studied; row order is not kept.

Genes (7): CYP2C19 CYP2A6 CYP3A4 CYP2C8 CYP2C9 CYP2D6 CYP1A2
Column: molecules-15-06466.nxml--CYP
Caption: for each metabolite. SRM transitions for the metabolites and internal standards are summarized in **Table 3**  LC/MS/MS measurement conditions for drug oxidation catalyzed by human CYPCYP1A2CYP2A6CYP2C8CYP2C9CYP2C19CYP2D6CYP3A

Paper: PMC6257796
